Paper: PMC12623807
Gene lists read by software from the paper's tables and supplementary files (Rummagene). Names were converted to human gene symbols, whatever the organism studied; row order is not kept.

Column: 44318_2025_570_MOESM1_ESM.pdf-0-Target
Genes (15): ACTA2, AREG, CCN2, COL1A1, COL1A2, COL2A1, COL3A1, COL6A3, FN1, GLI2, MYOF, PLIN1, PLIN2, SERPINE1, TGFBI
